Source: Rummagene, which extracts columns of genes from supplementary tables. Genes are given as human symbols even where the study used another organism, and not in the table's order.

Genes (5): MTR, MITF, ELANE, BSG, MCAT
Column: fpls-09-01616.nxml--State
Caption: When tested with powdery mildew (Table **5**)  Reactions of six Alcedo-Aegilops markgrafii addition lines, their parents, and the Chinese Spring check when tested with 20 isolates of powdery mildew pathogen collected from nine states and four regions of the United StatesGAMSNCNYPAMIMTOKNE

Paper: PMC6236143
